Paper: PMC3692449
Gene lists read by software from the paper's tables and supplementary files (Rummagene). Names were converted to human gene symbols, whatever the organism studied; row order is not kept.

Column: pone.0066569.pdf-2-Nearest
Genes (29): ADAMTS2, ADK, BAMBI, BORCS8-MEF2B, C1orf87, CCDC15, DYNC1LI2, EFCAB14, GYPC, HYDIN, LRPPRC, MBD5, MGRN1, MYO10, NOVA1, NTN1, OXSM, PCNP, PEX2, PLA2G6, RARB, RIPK2, SHISA9, SLC16A10, SMC2, TRDN, TRHDE, TRPS1, UBR2

Column: pone.0066569.pdf-2-Nearest_1
Genes (31): ABCG8, ADAMTS2, ADK, ALKBH8, BAMBI, CAMKMT, CASC3, DYNC1LI2, EPC2, EPM2A, FGF14, GRM1, GYPC, HEPACAM, MAFF, MRPS17, MYO10, NLGN1, NOVA2, NTN1, PTMA, RARG, RIPK2, SHISA9, SLC16A10, SRP68, SS18L2, TCEAL8, TRPS1, UBR2, ZWINT
